Paper: PMC8487976
Gene lists read by software from the paper's tables and supplementary files (Rummagene). Names were converted to human gene symbols, whatever the organism studied; row order is not kept.

Column: main.nxml--Primer
Genes (5): BMP4, BGLAP, RPLP0, ZNF217, CDKN1A
